Paper: PMC8149728
Source: Rummagene, which extracts columns of genes from supplementary tables. Genes are given as human symbols even where the study used another organism, and not in the table's order.

Column: 41467_2021_23295_MOESM4_ESM.xlsx-CellChat_7wpc-Unnamed_2
Caption: Multiple interactions between matrix and integrins as well as other matrix receptors such as DDR1**3**  Supplementary Data 3
Genes (45): CDH1, COL1A2, SPP1, OCLN, NGF, PDGFA, GP1BA, PTN, EFNA5, FN1, GAS6, COL1A1, SEMA4D, IGF1, EFNB3, MDK, IGF2, TGFA, COL6A3, INHBA, THBS1, HGF, C3, COL4A2, JAG1, CDH2, VTN, FGF2, THY1, DLK1, CADM1, COL9A3, POSTN, DLL1, COL2A1, EFNA4, COL6A1, VEGFA, FGF9, CD99, COL6A2, BDNF, NTF4, COL4A1, IL1B

Column: 41467_2021_23295_MOESM4_ESM.xlsx-CellChat_7wpc-Unnamed_3
Caption: Multiple interactions between matrix and integrins as well as other matrix receptors such as DDR1**3**  Supplementary Data 3
Genes (35): ALK, NTRK2, PDGFRA, KDR, KLRG1, EPHA1, EPHA4, EGFR, FGFR2, EPHA2, EPHB2, FGFR4, CD99, SDC4, EPHA7, SDC2, FGFR3, LRP1, CDH1, FGFR1, AXL, NOTCH1, PLXNB1, PLXNB2, CDH2, MET, PDGFRB, PTPRZ1, OCLN, CADM1, NGFR, EPHA3, CD44, NUCLEOLIN, IGF1R

Column: 41467_2021_23295_MOESM4_ESM.xlsx-CellChat_7wpc-Unnamed_8
Caption: Multiple interactions between matrix and integrins as well as other matrix receptors such as DDR1**3**  Supplementary Data 3
Genes (18): IGF1, VTN, SPP1, VEGFA, FN1, GP1BA, CD99, EGF, IL1A, HGF, THY1, OCLN, CDH1, THBS1, NGF, CHDH, SEMA3F, PTN

Column: 41467_2021_23295_MOESM4_ESM.xlsx-SingleCellSignalR_7wpc-Supplementary_Data_3_Cell-cell_communication_networks_inferred_by_state-of-the-art_tools
Caption: Multiple interactions between matrix and integrins as well as other matrix receptors such as DDR1**3**  Supplementary Data 3
Genes (11): COL3A1, HSP90AA1, UBA52, MDK, LAMB2, COL1A1, FN1, COL1A2, LAMA1, LAMA2, DLK1

Column: 41467_2021_23295_MOESM4_ESM.xlsx-SingleCellSignalR_7wpc-Unnamed_1
Caption: Multiple interactions between matrix and integrins as well as other matrix receptors such as DDR1**3**  Supplementary Data 3
Genes (9): ITGB1, FGFR2, RPSA, DDR1, NOTCH3, FGFR3, NOTCH2, SDC4, NOTCH1

Column: 41467_2021_23295_MOESM4_ESM.xlsx-CellChat_9wpc-Unnamed_2
Caption: Multiple interactions between matrix and integrins as well as other matrix receptors such as DDR1**3**  Supplementary Data 3
Genes (27): COL6A3, CDH1, COL4A1, PDGFC, INS, ICAM1, CD46, L1CAM, COL1A1, DLK1, TNFSF10, COL2A1, COL6A2, JAG1, MDK, COL9A3, OCLN, NRG1, DLL1, COL1A2, CD99, BMP4, COL6A1, COL4A2, PTN, SST, CNTN2

Column: 41467_2021_23295_MOESM4_ESM.xlsx-CellChat_9wpc-Unnamed_3
Caption: Multiple interactions between matrix and integrins as well as other matrix receptors such as DDR1**3**  Supplementary Data 3
Genes (18): CNTN2, SDC4, INSR, OCLN, SPN, CDH1, ERBB3, JAG1, NOTCH1, NUCLEOLIN, SSTR2, L1CAM, NOTCH3, TNFRSF10A, PDGFRA, CD99, LRP1, SDC2

Column: 41467_2021_23295_MOESM4_ESM.xlsx-SingleCellSignalR_9wpc-Supplementary_Data_3_Cell-cell_communication_networks_inferred_by_state-of-the-art_tools
Caption: Multiple interactions between matrix and integrins as well as other matrix receptors such as DDR1**3**  Supplementary Data 3
Genes (9): SST, LAMA2, LAMA1, COL1A1, UBA52, MDK, LAMB2, DLK1, INS

Column: 41467_2021_23295_MOESM4_ESM.xlsx-SingleCellSignalR_9wpc-Unnamed_1
Caption: Multiple interactions between matrix and integrins as well as other matrix receptors such as DDR1**3**  Supplementary Data 3
Genes (16): INSR, ITGA1, DDR1, RPSA, NOTCH3, SDC4, SSTR1, ITGA5, NOTCH4, SSTR2, ITGB1, NOTCH1, NOTCH2, ADRA2A, TMPRSS6, IGF1R

Column: 41467_2021_23295_MOESM3_ESM.xlsx-Interactome_7w-Supplementary_Data_2_InterCom_analysis_of_ligand-receptor_pairs_and_downstream_pathways
Caption: (first ligand source, second receptor population). See also Supplementary Data 1 and Supplementary Data **2**  Supplementary Data 2
Genes (58): COL5A2, HMGB1, PSAP, CRIPTO, IGF2, SEMA3C, APOE, THBS1, MFGE8, CALR, MDK, VCAN, APOB, COL18A1, ANGPT2, COL11A1, RELN, VEGFA, TGFB2, EFEMP1, EDN3, SERPINE2, SPP1, LAMA1, COL1A2, PTN, LIPC, FGB, BMP7, PDGFA, COL4A1, FGF2, LAMA2, EGFL7, TGFA, NID1, INS, IGFBP4, AGR2, SERPING1, SPINK1, FBN1, DCN, NCAM1, LGALS3BP, TFPI, TIMP2, GRN, FBLN1, GAS6, FN1, SLIT2, COL2A1, COL1A1, PLAT, COL3A1, SERPINA1, FGF9

Column: 41467_2021_23295_MOESM3_ESM.xlsx-Interactome_7w-Unnamed_3; 41467_2021_23295_MOESM3_ESM.xlsx-Downstream_TFs_per_Rec_7w-Supplementary_Data_2_InterCom_analysis_of_ligand-receptor_pairs_and_downstream_pathways
Caption: (first ligand source, second receptor population). See also Supplementary Data 1 and Supplementary Data **2**  Supplementary Data 2
Genes (38): PDGFRA, DAG1, ITGB5, FGFR1, SDC1, LDLR, GPC1, ACVR1B, PDGFRB, SDC4, FGFR2, NOTCH1, PTPRF, EDNRA, ENG, ITGA5, ITGB1, AXL, LRP1, EGFR, NOTCH3, PLXNB2, FGFR4, SDC2, ITGA6, DDR1, ROBO1, LRP6, TGFBR1, SORT1, EPHB2, BMPR2, IGF1R, ITGB8, FGFR3, ACVR2B, INSR, NRP2

Column: 41467_2021_23295_MOESM3_ESM.xlsx-Interactome_9_6w-Unnamed_1
Caption: (first ligand source, second receptor population). See also Supplementary Data 1 and Supplementary Data **2**  Supplementary Data 2
Genes (53): FBN1, FBLN1, VCAN, SERPINA1, FN1, PCSK9, IGFBP4, TGFA, LAMA1, PDGFA, SERPINE2, TIMP2, IGF2, NRTN, BMP4, INS, LTBP3, C3, CRIPTO, PTN, THBS1, LGALS3BP, BMP7, SLIT2, RELN, APOE, SPP1, NID1, AGR2, FSTL1, COL18A1, PLAT, NCAM1, TGFB2, EFNA1, COL1A1, FGF2, EFNA4, SERPING1, MDK, GDNF, DCN, FGB, EGFL7, FGF9, PSAP, CREG1, TFPI, CALR, VEGFA, LAMA2, COL1A2, GRN

Column: 41467_2021_23295_MOESM3_ESM.xlsx-Interactome_9_6w-Unnamed_3; 41467_2021_23295_MOESM3_ESM.xlsx-Downstream_TFs_per_Rec_9_6w-Supplementary_Data_2_InterCom_analysis_of_ligand-receptor_pairs_and_downstream_pathways
Caption: (first ligand source, second receptor population). See also Supplementary Data 1 and Supplementary Data **2**  Supplementary Data 2
Genes (34): MET, GFRA1, LDLR, ITGB1, ITGB5, TGFBR1, CD44, INSR, GPC1, ITGA5, NOTCH3, ACVR1B, IGF1R, ITGA6, PTPRF, EPHB2, PDGFRA, FGFR2, SDC2, EPHA2, PLXNB2, IGF2R, FGFR4, DAG1, FGFR1, BMPR2, LRP1, LRP6, TNFRSF1A, FGFR3, ERBB2, TGFBR2, NOTCH1, SDC4

Column: 41467_2021_23295_MOESM2_ESM.xlsx-Table_1-Unnamed_4
Caption: single-cell expression profile (EP) by single-cell qPCR24. Here we used MARS-seq25 to transcriptionally profile **1**  Supplementary Data 1
Genes (1270): SCGB3A2, HBG2, RET, CCNA2, RHEB, GSTP1, EMD, FADS2, RFLNB, CD24, KHDRBS3, TP53I11, VDAC1, TMEM69, VAMP2, RBPMS2, PLAAT3, CSE1L, COX5A, LCK, NOP10, ATP2A3, PHF5A, PSIP1, PLK1, PRXL2A, PTPN14, DEK, SLC25A1, PIK3R1, CARHSP1, GGCT, RAB25, IFT27, ARHGAP29, NELL2, EXOSC5, ELOVL5, ZYX, RPS3A, COX7C, ADIPOR1, SLC41A3, APEH, BIN1, CNIH4, STMN2, NTHL1, NDUFAF4, APCDD1, SYNGR1, ATP5F1B, UBA2, RTN1, UBC, PKIB, ACTR1A, RASGRP2, C11orf96, NDUFC2, CRIP2, ATP5MF, HMGB3, KLF6, CAMK2N1, ZFP36, SSBP4, CTNNA1, PCDH18, SNRPA1, CHSY1, SMDT1, PPP1R2, MT-ND6, PRDX5, NEFL, HBM, CKMT1A, KXD1, AP1S2, ERLN, ENOPH1, KCMF1, HPN, AARS1, COX6A1, CPA2, CLDND1, ITSN1, PGM1, TMSB4X, TRIB2, CDK16, C14orf132, UQCC5, MYL12A, GDI1, SV2A, FNDC3B, SSTR2, PLXNB1, DPEP1, PROCR, NOP16, ABCC8, WNK2, R3HCC1, ARPP19, MIDEAS, ART5, ARL6IP5, PROSER1, ATP5F1A, SLC25A5, EIF5A, GARNL3, CD9, EIF4EBP1, ELAVL3, MTHFD2, MRPS27, ZFP42, GPC3, UBE2T, MAP1B, CISD1, PLPP2, AHCY, FASN, OPTN, SIGMAR1, NDUFB6, CLU, EIF3K, SLC25A37, MSH5, RERE, RALGDS, INPP4A, CCT7, ACADVL, CD200, TIMMDC1, APELA, MFAP4, DDX21, BRIX1, FASTKD2, SYT11, PPAT, VIM, FOS, THRAP3, NARS1, MTA3, RPS29, METTL26, ATP5PD, NPAS2, CHCHD2, BEX2, CD81, SEC31A, F3, NICOL1, SNX7, GYPC, DARS1, PTN, STC1, MRPS9, VMA21, GANAB, CHCHD3, RBPMS, SFRP5, SNRPD1, MARK3, HAND2, ITM2C, HAGH, DPPA4, LRRC4B, KIF1B, NHP2, PANK3, PFN1, GPRC5B, EEF1A2, DCPH1, HID1, IMMT, CEBPZ, C14orf119, LITAF, GNL3, LSM4, MCL1, PSMD6, RNF168, ATIC, SEZ6L2, ZNF589, PTPRZ1, SCGN, TUBB, SRPK1, TIMM50, TLN1, ERBB2, OLFM1, AKAP12, HAPLN3, DYNLT1, SNRPN, SOX9, VCAN, PGM2L1, CRYBA2, CCT4, SST, CELA3A, VAT1, NR6A1, CXCL12, TERF1, WASF3, S100A6, PMF1, CDC42EP4, CAD, MT1F, RHOBTB3, MCM3, CNIH2, NOP56, ADD2, MRPL27, C8orf33, NDUFB9, YWHAH, LIN28B, IGFBP5, SF3A3, ZFP36L1, BCL2L1, CDC123, XRCC6, LMNA, ISL1, PARP1, BLVRB, PLXNA3, CST3, RUVBL2, YBX1, MRPL21, ABHD14A, CCND1, PMVK, KRTCAP3, SSRP1, FDFT1, TRIAP1, NOL7, FLII, RAN, CRTAP, NR5A2, CCT2, SRSF3, MAGED2, TXNIP, CYP2S1, DSP, COL6A1, AGFG1, SNRPF, KHSRP, TNPO3, MRPL52, NFKBIA, VCL, PODXL, NOTCH3, COMMD4, CRIPTO, TM4SF1, MFSD2B, UQCRC1, GCA, NUCLEOLIN, MSH2, L1TD1, CIRBP, NANOG, GPI, VIP, DKC1, PABPC3, TPST1, ATP1B1, NCAM1, VPS29, EDF1, SMIM29, COL2A1, MAPK10, ATP5IF1, MAP7D1, RBPJ, PHOX2B, ISLR2, MIMS2, PCSK1N, ALDH7A1, USP8, SLC1A5, CCNL2, SSB, NDUFS6, GOT2, TTYH3, TBCA, PRPSAP2, MAD2L1, ERH, BANF1, KIRREL2, PSMB4, MT2A, VMP1, NREP, HBA1, GNG8, KRT8, SLC7A3, HBZ, ZMIZ1, DPYSL2, HBA2, PAX6, CDK1, KIF1A, SVIP, CLDN10, SYNGR3, TARS1, CCDC88C, DUT, COL9A3, FBLIM1, TUBB2B, MYCN, CHGA, PCLO, POMP, RPS4Y1, RNF5, DTD1, ALPL, CCND2, MIEN1, MCM5, MRPS2, GNAO1, TMEM147, ALAS2, TTL, HSPD1, DAZAP1, CNDP2, YWHAQ, RABAC1, KLF13, LSM14A, PELP1, PTMS, GPR176, EPCAM, PGK1, DPYSL5, BGN, L1CAM, IFRD1, KIF5A, INSM1, CNTNAP2, BEND4, FSTL1, PFKL, NEUROD1, HLA-B, CCN1, SLC7A8, CCT6A, PRDX1, ETFB, UST, MYT1, CYC1, MYH10, FXYD6, TPM2, NSD3, TMEM123, YWHAB, CHAF1A, KCTD20, GOLGA2, SPAG7, BASP1, GRPEL1, RND2, CFL1, CACNA1A, BTBD7, RAB3B, NUDC, CPE, TBL3, BAX, EBPL, S100A10, TK1, NISCH, PSMG3, ZNF704, EXOSC7, POU5F1B, SNCA, PPP2R1A, ANKRD10, CHFR, ATP1B3, FECH, PRMT1, RPS15, FAM124A, IDS, MAPK3, NDUFS5, NFIB, ACTB, PFKP, BUB3, TCP1, CXXC1, GNB2, MDH1, TUBB4B, MCM6, PHOX2A, NOPCHAP1, TBX2, EMG1, R3HDM4, AASS, NUDT15, IMPA2, NLRP1, MGME1, RTRAF, PSMC4, CTSV, PPP1R14B, BCL2L12, FARSB, RPL22L1, SCN9A, CCNB1, CLPTM1L, SLC7A1, RPS13, KIF5C, MRPL41, TXN, RBPJL, SSBP1, PPP1R1A, VEGFA, TMEM59L, CDT1, MED14, MT-CYB, NSG1, CHRNA3, IMPDH2, COL1A1, RFC2, NNAT, FKBP4, SPCS1, RHOA, SPARC, CMTM8, C19orf12, GADD45A, CCT5, IFITM3, MT-CO1, DHX15, ATP6V0D1, APLP1, NUDT1, FKBP1A, FGB, FOXA2, SPTBN2, HNRNPM, RPS24, RPS10, LYAR, LOXL1, MCM4, HSPA8, CLPS, FSCN1, CDK7, COL1A2, RPL35, MLXIPL, NSUN2, ZHX1, KCNK16, EEF1B2, KIF26A, VSNL1, SUCLG1, PEBP1, TIMP1, TENT5C, SCG5, UCHL1, HSPA2, DMKN, NKIRAS2, API5, TRMT1, DPM1, DBI, IFITM2, CRMP1, PCBP4, PAK1IP1, DCXR, TTR, CDIP1, YWHAE, HNRNPA2B1, NOP58, INS, UNC5C, HNRNPK, UQCRFS1, RCN1, GATM, TM4SF4, RCOR2, HECTD4, ZBTB44, PSMB5, CD99, PARP6, ETV4, SYT1, KIF3C, H1-10, EIF2S2, EIF2AK2, NDUFA13, PCNA, FBLN1, PDGFRB, TUBB6, VWA5B2, SPINT2, TUBA1A, GNAS, JUP, KCNQ2, TUFM, TUBB2A, NPTX1, HGSNAT, RBM3, YES1, SFRP2, SERPINB9, RETREG2, EI24, KLC1, CHTF8, ODC1, IARS1, SPRY4, LPCAT4, SLC25A39, CSRP2, NASP, TBX3, TUBA4A, GCNT2, MEST, PRKX, MGAT4B, UQCRH, EEF1E1, HELLS, PSAT1, SRM, DGUOK, PSMD11, ADGRL1, GPX1, THY1, MT1H, IPO5, SERINC1, ANXA4, FYTTD1, PGP, NANS, TRMT112, FCHO1, TLE1, GNPDA1, MRPL34, FN1, ASCL2, IRF2BPL, TIMM17B, RUFY3, KIF12, BEX1, PCBD1, EIF3I, JUNB, COL6A3, MDH2, SUMO2, CALY, HNRNPD, NUDT5, PDHB, NCAPG2, ATF3, TNNT1, FKBP1B, IER2, CBFA2T2, FLNA, PSMD8, DLC1, SERBP1, VPS72, SDHB, DLL1, PLAGL1, CENPW, CCT3, TMSB10, ZBTB5, MYL9, ERP27, AURKAIP1, MRPS23, TRIM71, AKR1B1, SMARCB1, CCT8, QDPR, AHSP, CORO2A, STMN4, KPNA6, MT-ND1, SNRPD3, ATP13A2, RPS27, EIF5AL1, SURF1, MARCKSL1, BBLN, MTHFD1, PKM, RPL27, IRX2, ARFGEF3, SGCB, VAT1L, C1QBP, SNRPG, COL27A1, ALDH1A1, SAE1, POLR2I, EIF3B, EIF6, CADPS, AKIRIN1, LTAP1, SLC39A1, RPL21, LARS1, SLC4A1, PGD, GJA1, ATP13A3, UCKL1, TUNAR, MED22, PSMD2, DDX39A, CACYBP, TNNI3, NUP205, STXBP1, RANGAP1, TTYH1, NR2F2, LGALS1, COTL1, TAGLN3, NKX6-1, LIN28A, OAT, RAB26, TMEM126B, AKAP1, PDX1, PA2G4, DYNC1I2, MRPL11, GAD2, MAP2, MRPL32, ANXA6, RCC2, GNG4, LAMB1, RMI2, VDAC3, LPCAT1, NSDHL, GLDC, DCTN3, PRKAR1B, H3-3B, HSPA4, LAMTOR4, KRT19, COPB2, HADH, RGL2, TMOD2, GLS, CPNE1, AMBP, RNF44, ERVH48-1, KLHL23, RARRES2, DCDC2, GNB1, IDO1, HNRNPA3, ASCL1, RBMS3, SCN3B, PIM2, TPM1, TRIO, EBNA1BP2, HBB, EIF4H, RRM2, UBA1, TSC22D1, RAB17, PRKACA, SALL4, FEZ1, ATCAY, LDHB, APRT, MYADM, RCC1, PAX4, HMGA1, ERGIC3, CDH3, DLK1, LSR, FGF2, ARL14EP, COA4, PALM, MAP1LC3B, CENPF, PGRMC1, EGR1, VRTN, MARCHF8, CLIP3, PTTG1, DYNLRB1, ELN, DHCR24, TSPAN7, DCAF13, SUGT1, PIMREG, NCOA7, PLP1, CDC42BPB, CYB5R2, AEN, BTF3, LGR4, BIRC5, SLC39A6, RPS23, SSR4, SCNN1A, RSU1, OAZ1, KIAA1143, TPI1, ATP5MC1, GLO1, RBFOX2, RBM38, ZNF91, ARFGEF1, ERI3, COL14A1, H2AZ1, FXYD7, CDC20, C12orf57, BAZ2B, PHGDH, SPINK1, EIF4A3, TALDO1, SELENBP1, OAZ2, RUVBL1, TIMM13, SNRPA, RPSA, CAPRIN1, CENPE, PRPS1, MED29, NONO, HMGB1, SHISA5, NOMO1, MAFB, SOD1, NDUFS8, GJC1, CRABP1, CDKN2D, NES, MYO19, FGFR4, PIH1D1, KIF22, PTPA, RHOC, WDR54, BTG1, KNSTRN, ATXN7L3B, ZWINT, RPL6, BTBD3, SREK1IP1, CTRB1, RPL12, RRBP1, EEF1A1, NUP93, COL6A2, DUSP1, APBB1, SORBS3, ADISSP, BSG, TXNDC17, TCERG1, CTXN1, HAUS1, MGST3, ZSCAN10, ENO1, FOSB, PRDX6, ADD1, RPL8, SERPINA1, FABP5, PIN1, CYB5A, SPTBN1, CDCA5, AP1B1, ESRP1, AMD1, SARAF, ATP5F1E, RPLP1, PSMB3, RAP1GAP2, PNRC1, G6PC3, HSP90AB1, FOXO1, SNRPD2, MAB21L4, MAD2L2, PPP1R15A, AKAP9, CEBPZOS, AKT1, MFGE8, GAP43, PSME3, ATP6V0E2, CTPS1, RPL22, RGS5, BPTF, ASS1, GDF11, CPT1C, FRAS1, GULP1, PLAT, MRPL3, H4C3, SMS, STOML2, CLDN6, COX7A2L, IGFBP4, RPL41, MRPS30, MAP2K1, KDELR2, RPL18A, ABHD12B, FSD1, KRT18, POLR2H, ENO2, GNG5, APOE, PSMD7, GAL, UTP4, OLFML3, CHAC1, CFAP20, PPP2R3B, MAGED1, CNOT9, IFITM1, TBCC, HBG1, RPS28, FBN1, TCOF1, COL5A1, RPL26, POU5F1, FAM89B, PIPOX, COX17, HDGFL3, SLC29A4, CCDC198, ZKSCAN1, PPDPF, ELAC2, MCM7, POSTN, CHD7, FXYD5, PCK2, TUBG1, RTL8C, DSCC1, PRPH, EIF4EBP2, COXFA4, PTPRN2, S100A11, LDHA, WDR1, ZNF121, SEMA6A, ZEB2, SPATS2, SRSF7, CSNK1E, CYCS, CBR1, ID2, CKAP4, PBRM1, ADGRG1, FBXO2, MMP2, MAP6, BTG2, HSP90AA1, FLRT2, ATRAID, TAGLN2, DPYSL3, UQCRHL, SINHCAF, GABRB3, SPATS2L, TCEAL7, CKS1B, ABRACL, STMN3, PSMB6, MDN1, PSMA7, BUB1B, ZMYND8, PGAM1, MIDN, DYNLL1, STRAP, ADSS2, NQO2, PTMA, PPIA, HLA-A, JUN, CLASP2, DYNC1H1, ARCN1, ZW10, RTN3, BMPR2, NAE1, FBRSL1, SLC2A3, SNRPB, ACTC1, HTATIP2, ACOT7, PIF1, MAFF, HCFC1, GAPDH, S100A16, PMAIP1, ATP5MG, TCEA3, CRABP2, PTPRN, NSG2, TOMM7, CPA1, WARS1, PXDN, CCNB2, UBR5, CCNB1IP1, RPL30, TBCB, TRAPPC4, RAB6B, COL4A1, CTSC, UBR7, SLIT3, KIF21A, SEPHS1, VDAC2, ARL1, CAMKV, MED13, SSU72, HHLA1, PMEL, ACLY, ECE1, ARHGAP21, COL3A1, PPP4C, CALM2, TRAPPC3, MXI1, RPL36, NKX2-2, HSBP1, GAB2, SHMT2, ATP6V1E1, USP9X, CNMD, DST, HSD17B4, MT-ND5, RNF20, JARID2, AURKB, JPT1, PCSK9, DNAJB6, NKX1-2, ELAVL4, NME1, NCOA4, MYL6, CXXC5, TRIM28, MTCH2, CRIPTO3, PLCB3, FH, KLHDC3, MAB21L1, CCNL1, FOXN3, PCMT1, PLEKHO1, PLTP, PYGB, NLN, STARD10, MGRN1, PTPRF, SAV1, MLLT11, SOX2, ZNF263, PDLIM1, PLD3, MEAF6, CEL, FASTKD4, MRPL39, GRK3, PDPN, ANK2, UGDH, CTRC, AP2M1, SH3GLB1, HNRNPH3, GFUS, SLC6A6, SERPINB6, COL4A2, ELOF1, GADD45GIP1, NPDC1, IGFBP7, AHSA1, MYO6, SLC16A1, CCN2, MIS18A, SFRP1, YPEL3, KCNK17, MRPL12, ATP6V0B, SCD, BUB1, NT5DC2, GTF3C2, CALD1, MT1G, TTC3, PDZD4, PSMG4, HLA-C, DCN, ELMO1, ACTG1, ERAL1, NID1, RANBP1, HNRNPAB, DYNC1LI1, DPP6, CYBA, CENPU, MAPRE1, BNIP3L, RBP1, PSMB2, B3GNT7, MRPL51, UTF1, TENT5B, MARCKS, CDKN3, PAICS, DNMT3B, A1CF, LAPTM4A, SLC2A1, PSMA5, NPM1, RPLP0, PABPC1, PENK, PNKD, SLIRP, MT1E, FEN1, BPGM, PRDX2, HSPE1, MGST1, FBL, ARVCF, UBE2N, MYBL2, PAWR, HK1, IDH1, ZNF358, KPNA2, NDUFAB1, ARFGAP3, HMGCR, DTL, AP2B1, PRAF2, VASH2, NMRK2, COX14, KCNH2, CELA3B, SCG2, AKR1C1, GART, AKR1A1, KLF10, SERPINH1, PHB1, MRPS34, SEH1L, CTRB2, ARID3A, TKT, NUSAP1, VPS53, CIC, POLR3K, C1QL1, ERO1B, FGFR1, PSMD3, INA, TRAPPC2L
